Paper: PMC10611345
Gene lists read by software from the paper's tables and supplementary files (Rummagene). Names were converted to human gene symbols, whatever the organism studied; row order is not kept.

Column: vaccines-11-01583.nxml--CD_Markers
Caption: the cell lines by which they were produced and the fluorochromes are presented at **Table 1**  Presentation of detected cell surface molecules, utilized fluorochromes and clone numbersB-cell markersCD19IgDCD27CD38T-cell markersCD3CD45CD4CD8CD56HLA-DR
Genes (7): CD19, CD27, CD38, CD4, CD8A, NCAM1, PTPRC
